Source: Rummagene, which extracts columns of genes from supplementary tables. Genes are given as human symbols even where the study used another organism, and not in the table's order.

Genes (7): KRT7, KRT1, KRT4, KRT9, KRT5, KRT3, KRT10
Column: oncotarget-08-7647-s003.docx-1-Supplementary_Table_S2_The_estimated_parameters_in_the_ODE_system_of_SDF1-triggerred_BMSC_stiffness; oncotarget-08-7647-s003.docx-2-SupplementaryTable_S3_The_estimated_parameters_in_the_ODE_system_of_MICs
Caption: proteins were significantly upregulated under the condition of 400Pa, such as HSP70, BCL2, etc (**Supplementary Table S1**)

Paper: PMC5352350
